Paper: PMC7262600 (part 2 of 3)
Gene lists read by software from the paper's tables and supplementary files (Rummagene). Names were converted to human gene symbols, whatever the organism studied; row order is not kept.

Column: mmc4.xlsx-RUNX1c_positive-Unnamed_7
Genes (748): CREBRF ACSF2 HECW2 CXCL10 B3GNT9 ECHDC2 APBB1 EZH1 KREMEN1 MPZL1 YPEL2 TMEM176B SUMO1 SERINC5 SAMD9L L1TD1 HRC ACAD11 NCAM2 DMPK LRRC70 PTPRS COL6A2 SERPINB3 STAT4 CYRIA MYOF NFKBIZ DNALI1 ZFTA PPFIBP1 IL15 LOX CPT1C PLCD3 VAT1 GABARAP RASSF8 SNX15 GNG2 BTN2A1 PARP14 INTS6L GABARAPL2 BTN2A2 LPAR6 TMEM234 HCFC1R1 GADD45G ABCA9 AMIGO2 CSTB MALT1 FOS HFE RUNX1T1 TMEM120A SNX33 SLC35D2 RELB ACADVL MAP4K3 PCDHGB6 MAPK11 MYO1E ICAM2 SHFL HOOK1 MAPK3 GPR32 MAP2K4 NFAT5 SERPINB4 KLHL3 IFIT2 RGN EBI3 ZFYVE16 NOTCH3 TLR7 ATP6V0A4 CNPY4 KLK13 S100Z AIFM2 SEMA6B HSPB8 AKT3 JAM3 CYSTM1 PDGFD NPR2 DDX60 IGSF8 TRPM4 RNASE1 EPHA4 CTC1 RBFOX2 ADAM9 SERPINB9 LPIN3 AP1AR CLK1 PVRIG MCL1 AHCYL2 GPRIN3 H6PD SERPINH1 PNRC1 AP1S1 MRAP2 GDF3 CETP CD99 SMARCA1 LGALS3 PLXNA3 UNC119 ARVCF PLAU H3C6 PTPRF F2RL1 PPP2R5B ABAT YPEL5 CDC42EP5 NRBP2 STX12 MERTK GPR137B CACNA1H UCHL1 ARMCX2 GDF2 RGPD8 IFI27L2 KLF8 SHE ISG20 IFIT5 ICOS TESK2 FSTL3 LIMS3 C22orf31 TNFRSF9 FABP3 LIMS4 NINL LIN7B CA13 KRT18 SPTAN1 LRG1 MOB3B PLCD1 TSTD1 IL1RAP CD53 SPINT1 CAB39L H2BC5 PINK1 KIF13B PALM NLRP1 RGS17 FRMD6 SSBP2 RBM24 IKZF4 MYO6 TYMP PHLDA1 MDFIC CUL7 CLDN7 PHTF2 RGPD5 ABTB1 BSDC1 CECR2 FLNB SOAT1 FADS3 GNG12 ICAM1 CCDC85A BAIAP3 NISCH HLA-DRB5 ABCB4 HLA-E RETSAT ACVRL1 CAP2 CYTH3 KIAA1191 SHF PCYOX1 OPTN CTNNA1 CADM4 VGF BCAM MLF1 DAPK1 HID1 TMC7 CXCL8 OAS2 P2RX4 SERINC1 FAM89A SLC5A10 MX1 RPGRIP1 GSTM2 LURAP1 UBE2H CA2 TGFBR2 WDR45 DOCK6 TBC1D15 TNFSF12 NEO1 ZFP36 EVI2B ST6GAL1 EHD2 LZTS3 SLC25A42 RGS9 USP27X MMRN2 B3GLCT LIMCH1 PLIN5 ARRDC3 TRIM16 CDR2L ALS2CL MNMIP1 FSBP SLC37A3 SOX8 EIF1 SCARB2 CYP1A1 LAMC1 H1-2 TAMALIN TMEM178A PLA2G4C KLK6 ENPP4 HIF1A SPACA6 SULF1 TLE5 COL27A1 HAPLN3 SASH1 AMOTL1 PROCR PGAP1 PLEKHA4 B2M GPR153 LMBR1L ENC1 PDGFRA C1R AEBP1 VIM AKR1C3 FZD7 CREB3L1 SYNPO MAP3K12 AP2A2 FCHSD1 CXCL11 IFIT1 GIMAP5 RAB13 DPP4 TMEM243 RALA IRF8 BCL6B TRIM34 CDRT4 STIM2 SGPL1 PLCG1 GCH1 MYO9A FBLN5 DAB2 PRKCZ SERPINB8 SETD7 IL13RA1 PARP9 CBLB NATD1 SPTBN1 SLC35G2 HIF3A GAD1 BLVRA CD109 SEMA3A CLEC2B LIPH TWSG1 IFI44L CLDND1 PDE1B SPATS2L BBS1 NQO1 TUFT1 DTX3 CTTNBP2NL TMEM74B TNNT1 LIFR C11orf52 SLC41A1 TBC1D8 XAF1 PRUNE2 ABCD4 GPX3 SPARC GRN MAP4 SOCS2 PRKAR1B TUBB3 KIAA1671 HELZ2 FNDC3A CAST TVP23C STAP2 RCAN2 SLC22A4 OAS3 MMP1 LBH ACTA2 SIDT2 ADD3 BRSK1 GLDC PCMTD1 GAP43 CAPN12 NACAD NPTX1 PLIN2 CBLN3 GNG11 FBLIM1 CASP9 ZG16B WDR13 DNAJB5 FGD5 ATP6V1B2 KREMEN2 TMEM176A GJA1 DHRS1 HBP1 TIPE3 BATF2 MAP1LC3A SNAPC2 CPAMD8 RBMS2 JAK1 TAX1BP3 LYSMD1 ITPKC SAT2 INPP5E ANKRD12 WSB1 GALT GSTA4 RHBDD2 SAT1 KLHL23 GIMAP4 DENND2B KIAA0040 CRYBG3 TUBB6 IRF6 SYP RNASE4 RBPMS FMNL3 NABP1 PLEKHH2 OAS1 LRP1 PLEKHG2 EPS8 CES4A COL6A1 TCEA3 CALCOCO1 ZNF608 SLFN12L HDAC9 LGMN CD70 IGLON5 TJP2 RSPO4 IFI27 VNN2 TNFRSF10D KLC2 DYNLT3 FERMT2 BST2 TM4SF1 STAG3 ARHGEF15 SHROOM4 SPINK4 WDR19 PCDHGB7 TUSC3 UNC13B CFAP210 DDX17 SMIM10L2A GIMAP6 CTSB CAMSAP2 SNX16 MVP PDK4 VAMP5 ING4 KLC4 CASP7 GRTP1 SOD2 BEX3 ZNF827 ARMC9 CD83 OLAH IRF9 ASPHD1 KCTD17 COL1A2 PTPRU SAMSN1 APP BAIAP2 THRSP IFIH1 CMYA5 ZDBF2 PCMTD2 ENDOV FHL1 FSTL1 NFKB2 NRN1 RCAN3 ST8SIA4 UGCG MAPK13 VPS9D1 TCF7L2 IL6ST TUBB2B H2AC6 ZNF251 HOMER3 PRAME C5orf15 FBXO21 FLT1 AHR GRAMD1C RAB3B HLA-B IFT81 TBC1D16 SLC16A4 TRIM22 RAI14 SNX18 HOXB2 TDRP CDKN2B RGPD6 INHBA FAM171B KLHDC8B HERC6 SALL2 RGL1 PHF1 PIK3IP1 SEMA6C TSPAN7 SPOCD1 IFI6 TEK EPHX2 CLSTN1 SIPA1L1 CALCRL ERG C2orf66 CACFD1 PHLDB1 WFDC1 C1S RRAS CCL28 CREBL2 ANXA2 TCP11L2 EPHX1 RSPH9 ACVR1B MCOLN3 ADAMTS9 LRRN3 APOL3 FMNL2 TMIGD2 IFIT3 PDE4DIP SLC7A10 CBX7 MEGF6 SULT1C4 KLF6 SMARCD3 C1orf115 P2RX7 CD79B SEPTIN10 C1orf54 SP110 DDX60L AXL SGSH APOL2 SLC35B4 TPST1 EML2 EGR2 PCNX2 CLIP1 GJA5 DNMBP TJP1 SHC2 MFAP2 TCEAL9 IGF2R PLD2 CACHD1 UBE2L6 TULP3 CDC42EP3 TFPI FAM114A1 COL9A2 ARMCX6 NECAP2 C3orf18 SLC2A3 CCDC71L SLC26A11 HOXB7 SWT1 NAAA COLQ PLK2 SUN1 TMEM65 TMEM45B NPHP3 SCG5 CCNG1 CASP4 DPYSL4 EMC10 AR HAP1 RIGI GIMAP2 TXNIP IRF7 TRAK2 FBXL2 TSLP ECM1 TAGLN RAMP2 SHISA5 ARC CRHBP XPR1 GPX4 PLSCR3 COX6B2 SLC35F3 HIP1R NTAN1 JUN IFI35 NCOA3 RGS12 SERTAD1 LGALS3BP CLIP4 CREM EIF4A2 LPP CALD1 SLC17A5 SGK1 CC2D2A CH25H MAML2 PATJ PAPSS2 A2M EGR1 MST1 ARSD FAM222B PCED1B ANKRD37 DTX3L FCGR1A CTSC ASPG ASAP3 MATCAP2 APOE H1-0 IL27RA CEACAM1 IL11 ARMCX3 SFN C19orf38 KLHL6 MIIP NR4A1 FAM131A BCL6 ANG CDKN1A PDE4B SOX7 TAGLN3 SBF2 AKAP12 CLIP3 ARRDC4 PLVAP NDRG1 MTMR11 FNDC4 ATP9A RFNG LY96 UCKL1 SERINC3 LEFTY2 QPCT LDOC1 GSDMB LTA4H BEX2 GSTM3 CIMIP2B GNG7 MAGED2 TSPAN6 CA9 ITGAV ZNF581 IFI16 DDX5 ERMN CDH24 PROS1 ITGA5 GPR50 IL2RG ULBP2 TEAD2 TMX3 GIMAP8 FGD6 CTTN KCTD21 KIF12 GBP2 BIRC7 TMEFF1 TMEM98 APOD PDCD4 SLC44A2 PLEKHB1 PHC1 RAB40B SLC5A12 TWIST1 LOXL2 ZSWIM4 CSRNP2 LRP4 MXRA8 GFRA3 TFPI2 STAT1 OASL TP53INP2 CFH DSEL EPB41L1 TOB2

Column: mmc4.xlsx-RUNX1c_positive-Unnamed_9
Genes (868): HMBS ACOT7 RHEBL1 ANPEP SLC7A5 PRICKLE1 RPS6KA1 RCCD1 ANLN MYBL2 LCP1 SCFD2 DDIT4 PDE5A EFHC2 TNFSF10 AIF1 CYBB CBFA2T3 KCNK17 ISOC2 ITGAL GALNT14 SLC66A1 CENPP MTFR2 RAB27B CHI3L1 VOPP1 IFRD2 CDC7 SUSD3 SYTL3 DHFR MCM7 KRT72 SLC4A8 CCND1 AURKB FST C20orf203 PUM3 CACNA2D3 RRM1 RAD51AP1 SLC2A6 HES6 MAGEF1 NOP16 NBEAL2 MNS1 IMPA2 CDCA5 ABCE1 LRR1 TCN1 KIT PTTG1 PLA2G3 NHERF1 UGGT2 BAG2 FOXM1 CEBPE MTHFD1 GPR35 NCAPH TIMM21 YOD1 LSM4 ADGRE2 HAUS8 DEAF1 HJURP BUB1 OXCT1 PASK H4C2 CYP11A1 OAF ADA NEIL3 ADAM15 MEX3B CDT1 PUS7 ADAMTS1 ORAI3 ZWINT CENPU MYC MRPL3 IARS1 RAC2 GINS3 MPC1 FEN1 RNASE2 SYTL1 CCNA1 KIF23 GPR85 SLC6A8 CBS SSRP1 MELK LSP1 MCM4 HIRIP3 UBE2T PPBP NRROS SLC7A1 PPIF TTC27 PSMC3IP WT1 OSBPL6 DAPP1 APOBR POC1B-GALNT4 LIF CATSPER1 FANCD2 SIGLEC8 FADS1 H4C3 PRELID1 CMTM5 GJA4 CCNI2 SPN BRI3BP CCDC78 RFC5 HSH2D HBB ANKLE1 MSRB1 FBXO41 SLC50A1 NRGN TIMELESS TSPAN32 KIF21B GPAT3 NFE2 HDC ADAMTS3 HELLS FAAP24 PRF1 CDC25C THBD PRR11 CRLS1 ASIC4 LMNB1 PPM1M SLC8A3 HBZ TLCD1 ASF1B MRTO4 CBX5 ENO3 TRIM58 WNT11 APOBEC3B ITGB2 RPA3 ZNF273 EIF4EBP1 HGF ITGA2B TOR3A JADE1 MCEMP1 H1-5 ATAD2 EGLN3 PRIM1 DENND2D ICOSLG CLSPN LSS ELF4 SERPINE2 WDR12 DEPDC1B HGD SRM BIN2 DIS3L HBG2 ALAS2 EHD3 SIGLEC10 BOLA3 STK10 EMID1 TREML1 BNIP3 PROK2 MYLK DUT PSAT1 E2F1 CST7 RCL1 CEP152 HK3 TUBA4A ERVMER34-1 SPX TTK CCNB2 SLC38A5 POLQ PTPN18 UBE2C SAPCD2 SLC25A45 CCDC86 PDLIM1 ORC1 TSPAN33 FARSB FCN1 ANGPT2 GYPA SLC43A1 H2AZ1 GNG8 BUB1B KCNK5 CCDC169 TAGLN2 SNTB1 S100A9 CHEK1 NUF2 TOP2B ZNF485 SELPLG CENPA SNRPF MPP7 MS4A2 RAB11FIP5 THBS1 C21orf58 RCC1 HCST ANGPTL6 CENPN TOP2A RXRA UBASH3A FASN HAUS7 RAD54L PIGW WDHD1 PCK2 TLCD3A RETN RRM2 BIN1 ADGRG3 PGAP4 ZNF695 MLC1 LRRCC1 NCAPG TIMP3 SH2B3 HSPA4L CD84 POLD2 ABCA7 OSM ITGA4 SPR MFSD2B MARVELD1 ABCC3 CSF1R PRKDC PF4 RAVER2 PRTN3 PADI4 TMEM97 MS4A3 LMO4 SLC25A15 DNAJC6 ADAMTS14 SACK1D GYPC FKBP4 FCER1A GTSE1 WNT5B CHAC2 SLCO4C1 PRIM2 MAGOHB SDF2L1 AGAP2 COMMD7 IL13 ALB GSR ENOSF1 PLEKHA2 EMILIN1 HPDL NDUFV3 SPINK2 TUBG1 KLF1 KIF15 SPATC1L ZBTB16 FANCG MND1 DERL3 ATP2B4 NLRC3 MYO19 CDC45 FERMT3 C11orf21 UGT1A6 HBA1 GATA2 DIPK2A HSPH1 MAD2L1 TFR2 NDC80 ITGA6 LFNG SLC39A3 TTF2 WDR62 SPIN4 MRM1 PRG2 SLC27A2 CD244 FAM53B PIM2 CKAP2L CLEC11A AKAP19 GCSAML GPT2 TK1 PHKA1 PLK4 MBP SLC1A4 IL1RN S100A12 CAPN11 SYCE2 ZNF730 IGFBP7 CPA3 CYP1B1 SPAG5 ARHGAP11A LYZ SS18L2 DHRS9 ANKRD18B DLGAP5 FUCA2 GPR65 NKG7 INSIG1 GGH ZNF367 DEFA4 SLA NME2 KCNQ4 ZNF239 FADS2 HMMR FANCB SMC2 TPX2 MYH10 DENND4B IGLL1 RAC3 IL1B OBSL1 NUP210 SLCO5A1 MYEOV ZNF683 PARPBP STAR FGR SPNS3 DZIP1 DOK2 TYMS PCYT1B NR2C2AP GPR174 ODC1 ORC6 SEPTIN1 KATNB1 CDC25A RFC3 FCER1G CPNE7 IL9R MICAL2 HBG1 CYTH4 MYL4 ALYREF SELP NANP CD82 LGALS12 FAM178B CKAP2 CDC6 S100A2 TMTC4 GTF3A KCTD15 SPP1 CDCA8 KIF22 PRPS1 NCF4 ELOVL6 SUSD1 DMC1 TALDO1 CDKN2C AHSP EEIG2 ARHGAP22 IL21R ITGAM WDR4 ZNF804A CENPF KIF18A SCGN KCNQ5 NUP35 GAL CCNB1 GBGT1 ITGB1BP2 OGG1 HBE1 ADGRG1 GLA RCOR2 ADCYAP1 XK TUBB1 STEAP3 FBL RUVBL2 TNFAIP2 MEIOB DSCC1 CHEK2 KCNH2 CENPI SLC17A9 PTAFR PTGIR HMGB1 SLC48A1 CENPV ESPL1 GALNT6 APOC2 PIGY NETO2 AQP3 CDK1 ECI1 PFAS NCAPD2 SLC43A3 SHMT1 FANCA HEMGN BCOR S100A8 S100A4 SLC27A5 MAP1A CHAF1A CD200R1L PARVG TYROBP NRARP NINJ2 NHP2 ITGB3 CDKN2D CENPM ADCY7 SNX20 MKI67 PLK1 PYCR1 TFRC RELL2 GP1BA TPSB2 SH2D2A BLM SLC40A1 PDGFRB DTL CENPH PTPN6 KIF11 DNMT3B TFAP4 GRK6 CD320 F2RL3 PLEKHG3 SLA2 PRMT2IP RRP9 CD300C NDC1 CDKN3 IL18RAP GP9 LAPTM5 SPC25 METTL21A SLC35D3 CTSG DNA2 GATA1 BIRC5 CSE1L NAGLU LGALSL FANCI TIPE2 FHL2 WDR76 SLC1A5 EXOSC5 HMGCS1 CD2 MCM3 GFI1B CXCL3 H2BC14 SLC33A2 ECE2 TSPOAP1 HMGN5 SKA1 KIF18B POP5 E2F8 ACOT11 CCDC15 PPIH SLC11A1 SH2D3C S100B GINS1 ST3GAL4 JCHAIN CMIP ZFP36L2 SULF2 SGO1 TGFB1 OIP5 JDP2 CCNE2 RNF125 IGFBP5 PRAM1 HBD NDFIP2 RELT NOD2 MCM2 HP GINS4 TMC8 CD300A MUC1 TEC DHRS11 DTYMK ANK1 ITGB7 C1orf162 MTHFD1L IL4 PHGDH AURKA CKS2 TRAIP PIF1 PIK3R6 CACNA2D4 LY6G6F LCN2 POLR3K ST8SIA6 CLCN4 RMI2 UBASH3B ENPP3 TRIP13 ADGRG5 LTBP1 INF2 GMPR RAD51 ASNS TDRD9 SLC6A9 MCM8 OPN3 SLC16A3 ZNF90 MIPEP MYB GPR132 GYPE MYCN PDIA5 ADORA2B PLEK SNRNP25 DEPDC1 RAB37 NCAPD3 RUMY4 RFC4 PKM CDCA7 C4orf46 PDP2 CYC1 EME1 PLCH1 PTGES2 SRPRB DDIAS CCR1 GYPB GFI1 SLC25A10 DCTPP1 ALDH1B1 ESCO2 P2RY2 MANSC1 MRPS26 FAM216A RNASEH2B BRIP1 GSE1 LEF1 SPC24 AP1S2 CPT1A CDC20 HYAL3 CXCL2 DNAH14 GMNN MCM10 LAT2 RUVBL1 GINS2 NINJ1 TICRR PA2G4 QTRT1 TREML2 KIF2C VARS1 AGTRAP PSMG1 VRK1 MZB1 E2F2 HERC2 MTSS2 ARRB2 KNTC1 LAGE3 HPGDS CXXC5 NFKBIA FABP5 CRYBA4 MAGIX ABCB6 CCNF ZNF93 CD55 VPS53 FLNA MCM5 CARD9 CPXM1 PNP TIPIN ARHGEF39 NME1 BCAT1 NPM3 CNRIP1 DCLRE1B LTC4S PCNA AARS1 PDSS1 CCND3 SIGLEC9 C1QBP C5AR1 CHAF1B CAMK1 RNASE3 ISOC1 F13A1 S100A6 CD34 RASGRP2 ZNF69 PKMYT1 MGST1 SKA3 PGAM5 POC1A RFESD HSPE1 GCAT EAF2 C5orf34 RAB24 KIF4A POLE2 GNA15 GRAP2 NUDT1 GJB5 TESC GATM MARS2 PIK3CB PMS1 CDCA2 RAP1GAP2 HPGD CENPK ERCC6L PLCB2 HS6ST1 MPO PRPS2 PSD4 NCAPG2 PLA2G2A ID2 MTURN TMEM163 XRCC2 DUSP10 ANGPT1 GNL3 PRKCQ RUMY2 CLC CTSW PLAC8 MCM6 RRS1 CMSS1 IMP4 KRT1 RABEPK GAB3 VAV1 SFXN2 LRRC8D SOCS1 SH3BGRL3 SLC19A1 SH3BP2 PTPRE ICAM4 RANBP1 CENPW PHF19 CEP128 RMND5B SMIM10 SH3BP1 PIM1 RNASEH2A SFRP5 LAT CYCS KRT79 YDJC NCR3LG1 CKLF RECQL4 CCNA2 METTL1 POLA2 ULK3 PTX3 RUMY1 RUMY3 NT5DC3 PTPN22 MGAT3 EXO1 DMTN HSPD1 ACAT2 RNF24 CALB2 FLOT2 HMGB3 ATP2A3 NT5M TOMM40 EXOSC8 UHRF1 CAPG TPM1 CD38 C1orf116 H2BC9 SPDYC LST1 BRIX1 CHKA CR1 BRCA1

Column: mmc4.xlsx-RUNX1c_negative-Unnamed_1
Genes (5): SLC35F3 RUNX1T1 CYP1A1 SPINK4 GAD1

Column: mmc4.xlsx-RUNX1c_negative-Unnamed_5
Genes (581): MLLT1 ZG16B PCNX3 SLC35F3 NPW TMEM201 BAIAP3 AURKAIP1 UNC13B ARHGDIA LURAP1 LRP1 HOMER3 IFRD2 TM7SF2 TRPM4 ATAD3A PPDPF H2AC18 PPP1R14A NTHL1 CHERP MFAP2 SERPINB9 RAB40C DNLZ LLGL1 TEAD2 STRN4 RPL18A TMEM45B TUSC3 GZMM FGD5 TGFB1I1 SOX18 SAMD1 SOX7 CFAP210 NPTX1 TSTD1 SRSF2 NEO1 TSPAN4 LEFTY2 MRAP2 CCDC8 MLST8 VGF RFX1 TMEM161A MRPL41 MIF FAAP20 IRF2BP1 IL11RA ISYNA1 HCFC1 FOXP4 MBD3 CERCAM BOP1 ARMC5 RAB5C PFKL NELFA PKN1 GUCD1 FBLIM1 CTU2 CCDC85B NAB2 TSC22D4 DECR2 LDOC1 GPR32 H1-10 SNTA1 SPINT1 POLRMT SLC25A6 MRPL4 FSTL1 TSSC4 INTS1 CDC34 FAM234A TNNT1 CAPN15 MCRIP1 LRFN4 C1orf115 SSBP4 LRG1 LAMA5 MIB2 TSPO RBM38 SPTAN1 ZNHIT2 ISG15 POLD1 TELO2 JUND BSG SHANK3 PTPRF MRPL12 ZNF414 TFPI2 RFNG ZGPAT PDLIM7 PLEKHA4 AGPAT2 LOXL1 EXOSC4 MYC UBXN6 MATK JUN SLC2A4RG MRPL38 BBLN WFDC1 MFSD12 NRBP2 HSPBP1 SBF1 ARVCF CD248 MEGF6 SLC52A2 WDR18 MKNK2 BAD CDT1 GRIK5 SALL2 RPS6KA4 LRRC8A TJP2 JUP CROCC GAMT FARSA FLT4 LOXL2 PLSCR3 BCAR1 HAGHL MVB12A CNFN AKAP12 SHF MICAL3 SLC75A1 MARK4 FLYWCH1 STK11 RPS19BP1 CKB RNH1 A1BG C19orf25 ZNF524 GALNT2 RHOT2 MTA1 THEM6 HMGA1 CITED4 PACS2 CACTIN NES KHSRP UQCC3 TNRC18 NUBP2 FLNB MAP2K2 CBX2 FBXL14 DDX54 PEX10 SPNS1 ATP6V0E2 DNAAF5 SARS2 COL6A2 PIM3 RUNX1T1 AP2A1 CLMB BTBD2 BEX2 TAGLN3 MDK LPIN3 CH25H LMF1 GPSM1 CEP131 UBE2S EHD2 PAK4 THRSP CPTP FBLN2 PNPLA2 PCSK6 NR1H2 LRP3 GPS1 SMARCD3 CRTC1 DUSP2 CASS4 CHLSN CCDC106 GRWD1 SGTA PKD1 GNB1L ZDHHC8 PIAS4 PLIN2 DDX49 MED16 EMC10 TSR3 KLK13 LIN7B COL9A2 RAVER1 BIRC7 JAG2 ORAI1 PAFAH1B3 IGSF8 PUF60 DHX37 PIEZO1 RPS2 CA4 POP7 GRTP1 SLC25A22 PPRC1 CPT1C SPSB3 TPRN DGCR6 ECM1 DPP7 RBM42 NT5C RNF126 RAI1 BEX1 MEGF8 DNAJB5 GNB2 MAGED2 SPTBN1 NME3 REXO1 RPTOR CIB2 MYBBP1A RRAS CETP TRIM16 RPLP1 PLK3 CACNA1H SLC39A4 TRIB3 FASN GADD45GIP1 RPS15 SLC1A5 LGALS3BP VPS37B KREMEN1 RGS19 BCL6B GSTP1 ITGA5 COX8A MAP4K2 SNCG CPSF1 LTBP4 TSPAN9 CAPN12 SRM UCHL1 GBP2 SART1 PPFIBP1 CD79B ALDH16A1 PUSL1 ATF5 EPN1 RPUSD1 CLIP3 INPP5E EEF2 NFIC CADM4 ZNF593 ZYX SREBF1 CPAMD8 LAMB2 COMT MCAM FGFRL1 CLPP MPL NCLN E4F1 AGRN CD320 SCRIB GPR153 KLHDC8B TMEM134 VAT1 DIPK1B ID3 MAP1S PLPPR3 RAC3 SLC25A10 TMEM120A INPP5J SEMA6B PLIN5 XYLT2 CRYM DBN1 EBI3 TAMALIN MCRIP2 TUBB3 C1orf159 RPLP2 KEL MFGE8 SOX8 HACL2 COLQ KLC2 HRC PLXNA3 ASAP3 ASMTL FKBP10 ARRDC1 FAM171A2 ULBP2 SFN CACFD1 PMPCA GLDC PKMYT1 ATAD3B SYNPO WDR24 NDUFS7 MIIP IGFBP2 MGRN1 NCDN ZNF358 ACAP3 GIPC1 PRAME DOCK6 GDF3 RTKN BRAT1 MARCKSL1 RELB ASPG SPINK4 CD99 GTF2IRD1 APOE AHDC1 ADRM1 LAPTM4B DGCR6L TRMT2A SLX9 ARHGAP23 APRT PRKAR1B FBRS HSPB8 CIC PXDN NME4 LRRC61 THOP1 R3HDM4 NPDC1 TWIST1 FAAP100 AEBP1 MRPL28 PITPNM1 SLC9A1 PLCG1 TMIGD2 STMN3 CYP1A1 SLC27A4 CFD PALM B4GALT2 CCDC86 KANK2 TCEA3 HIF3A DOT1L THAP7 ZNF598 SLC25A23 FSCN1 ALKBH7 MICALL2 COL6A1 PRMT1 PTPRS UBALD1 MRPS34 NECAB3 PGAP6 MRPS2 ZSWIM4 C12orf57 HSPB1 NR4A1 EIF4EBP1 WIZ FBLN1 PTPRCAP NOC4L HMG20B FCHO1 BRSK1 CREB3L1 NOTCH3 BCAM JUNB P3H4 HIP1R SYNGR1 FSD1 OLFM2 CTTN FAM174C DUS3L RAD23A MOSPD3 VAMP5 TRIM28 WDR13 HYAL2 MZT2B GJA5 FKBP8 LONP1 H2AC19 TM4SF1 SLC19A1 LY6E NACC1 CLPTM1 ZNF276 TFAP4 PRR12 DNPH1 RHBDD2 GTPBP6 ATG2A SMARCA4 GFRA3 HPDL CEACAM1 ISOC2 ID1 PTOV1 ADGRL1 PGLS GALK1 NCKAP5L PIP5K1C KREMEN2 FBXL19 NDUFAF3 EGFL7 FUOM CD81 SCARF1 RAB11B TBL3 SURF6 H2AX GAD1 EHD1 LMF2 PHLDB1 FGFR4 TRIP6 NHERF2 SETD1A FLYWCH2 DLG5 ZNF581 ARMCX2 VASN HSPG2 GPX4 LYL1 MTMR11 RPL8 BCL7C MAP3K11 ICAM2 MMRN2 CSNK1G2 ANTKMT RUVBL2 ARAP3 RSPO4 DAPK1 SPATA2L SF3A2 ALS2CL PLVAP SNAPC2 DVL1 LRWD1 TUBB6 ATP6V0C C8orf82 APBA3 PEMT OGFR SLC22A17 CCDC124 ARC DLK1 CLUH STUB1 LGALS3 GET4 TMEM259 NOC2L PRAF2 FBXW5 HELZ2 TCF3 EGLN2 TTLL12 HSF1 VPS51 SHC2 TIMM13 COL1A2 PIGQ DOK4 RRP12 PPP1R14B EGR1 KATNB1

Column: mmc4.xlsx-RUNX1c_negative-Unnamed_7
Genes (341): HLA-DMA CYP11A1 GAPT CD207 BLNK PILRA SOX2 HLA-DQB1 KAT2B CHI3L1 C1orf162 CLC MARCHF1 FCER1G TGDS SLAMF8 SLC37A2 ZNF33A MAP3K8 IFT25 KRABD5 P2RY14 CPA3 SLC4A8 IL4 TLR1 KCNE3 HLA-DRB1 BANK1 CAPG FGR TICAM2 CCDC170 SYTL3 MS4A14 SUGT1 S100A8 ADAM28 CLEC10A SIGLEC6 TNFSF13B SSR3 TGFBI HRH1 CD200R1 INSIG2 CR1 INPP5F CLEC4F ZNF780A GLRX SORL1 DDIT4L CENPQ NKG7 H4C1 IL1R1 CLDN12 TFEC RBIS KLRF1 IL13RA1 LRRK2 ITGB7 KYNU ITGB3 MYL4 FHDC1 CD1B CDK1 PDK4 LYZ LY96 GLIPR1 NLRC4 RWDD2A KDM7A GK GLIPR2 DAPP1 CAMK1 FAM170A PGPEP1 MCEMP1 CSF2RA ZBED8 CCR2 S100B CD48 RNASE6 MILR1 PLA2G7 CD163L1 FCN1 NUF2 S100A4 MYOM1 CD27 JCHAIN GPR34 KRT1 TMEM60 FGL1 MPEG1 B3GNT5 ATP1B1 RGS5 HPGDS LPAR6 IL13 SGO2 SFXN3 PTPN22 ZBED5 AOAH GOLGA8H GPR82 HCST CD274 CENPE MAOA CALB2 IL18R1 KLHL2 PRCP CD80 EGLN3 CEBPA RUMY4 PKIB HLA-DPA1 ADCYAP1 CKLF PTPRO ENPP2 RGS2 HBG1 OLFML2B GATM HDC NHLRC3 JAZF1 MS4A3 HBD PIGP LAMP5 CTSG SLC16A10 LMO4 MNDA SERPINF1 KRT79 STAMBPL1 ZFP62 SEC61G CD36 KCNMA1 GCNT1 P3H2 MS4A7 STEAP4 HMGB3 CD1C C9orf72 CRLF2 RPS18 TMEM71 OGFRL1 ABCG2 LRRC8C MS4A4A PLN CCR5 GPR68 CCNI2 CCL13 CST7 FAM219B KL C1QA H4C8 CLDN4 LPXN AP1S2 IL1R2 MYCL MSMO1 FOLR2 CYP1B1 CASP1 ADCY7 AHSP DHRS9 KIT CLEC7A NRG1 IFNGR1 GPAT3 CCR6 CCNA1 TCN1 GASK1B CSRP2 DCANP1 HLA-DRA RNASE2 VCAN FPGT TASL FCER1A ACTR6 SLA HPGD CD1A LST1 VOPP1 AIF1 FPR1 CMKLR1 CCL24 A2M TMEM144 MMP12 ACP5 CLEC4A GALNT3 IGFBP5 TLR10 GPR171 APOC2 MRC1 IL17RB LACC1 CLEC2D IL7R HLA-DMB ITGAM HP NRP1 RNASE3 PPBP IL10 TIFAB LY86 GNGT2 GPR183 PTAFR CARD16 FUCA1 CLCN5 MS4A2 EEIG2 SLC18A2 MARCKS DUSP10 NDRG2 MEIKIN C5orf34 CENPK ALOX5AP ZNF366 MS4A6A GYPB CD300E S100A9 GPR65 ZNF680 RASSF4 LYPLAL1 ANXA5 TSPAN33 CYBRD1 PLBD1 NMRK1 GRAP2 H4C5 FST SULF2 TRIM36 JAG1 RUMY1 GYPE IRF4 IGSF6 CASP5 SDC2 IL18RAP CD1E PARM1 HBE1 CD300LB MTUS1 NDFIP2 SLCO5A1 MAF TLR6 TNFSF10 S100A12 RUMY2 FGD2 BNIP3 RRM2B UGT1A6 NME8 ADAMDEC1 ZNF641 F13A1 RAP2A PGM3 RNASE1 SLF1 FCGR3B HFE GPNMB OLIG1 SNAP25 TLR8 NCF2 PTGER3 FGL2 RGL1 CATSPER1 PLAC8 TPM1 ADAMTS3 LIF NPL AGR2 TRNT1 CD300LF TMEM236 HBG2 ENPP3 CLNK C11orf21 HMMR BLOC1S2 CETN3 IL10RA TNFSF18 ARL4C

Column: mmc4.xlsx-RUNX1c_negative-Unnamed_9
Genes (334): OPTN BIRC7 CETP GCH1 PDGFD FERMT2 GPR32 IL11RA IFIT1 PTPRF BEX2 GNG12 HRC SASH1 VGF PHLDB1 CDKN2B LRP4 CALCRL NFAT5 B3GLCT CTTN MAGED4B TRAK2 RAB3B TFPI GAD1 COL9A2 ZNF608 SPTBN1 PXDN TMC7 TCEAL9 MMP1 SLC35F3 ADAMTS9 FRMD6 BRSK1 QPCT NACAD AMIGO2 PTK2 C12orf57 GPR50 CACFD1 PFKM TESK2 PLS3 TSPAN7 ANXA2 CASP7 ALS2CL BAIAP3 LIPG STON1 LEFTY2 CPT1C RGPD5 ARRDC3 NEO1 CCDC8 ITGAV INPP5J RGS9 KLHDC8B SV2A SHF CIB2 SHE FKBP10 DOCK6 LGALS3BP BATF2 CXCL10 TM4SF18 PALM ENC1 KIAA0040 CPAMD8 CIMIP2B AMOTL1 ZNF521 SPINK4 COL1A2 NOTCH3 IGSF8 SLC37A3 ZG16B PLEKHH1 CALD1 PLIN2 PRKAR1B CADM4 MATCAP2 ISYNA1 PRKCZ SOX8 PPP2R5B DAPK1 CLIP3 TRIB3 BCL6B SLC35G2 AHR TMEM45B HSPB8 PLEKHA4 CKB PTPRS SPTAN1 EHD2 TAGLN3 SHANK3 SLC16A4 TM4SF1 KDELR3 LOX LDOC1 NES SLC22A17 DTX3 KCTD17 LGALS3 ARMCX2 SPARC CNFN FHL1 ETS1 TSTD1 LOXHD1 MAGED2 RCAN2 VAMP5 PLCG1 LRRC70 NPR2 TRO AP1AR TWIST1 FLT4 TRPV3 TLCD5 FBLIM1 FAM171B SVOPL SALL2 GNG11 GDF3 CCL5 SOCS2 XPR1 SLC2A10 PLSCR3 CH25H BOK RSPO4 NAB2 SOX7 SULT1C4 SSBP2 PPFIBP1 IL1RAP FSD1 SFN LRP1 PLEKHB1 SERPINB4 MTMR11 CRYM MLF1 DPPA4 AKR1C3 AKAP12 EGR1 KCNA6 ECM1 MCOLN3 PCDHGB7 CLIP4 RASSF8 TRIM16 GSTM3 RUNX1T1 CA13 CEACAM1 CFAP210 NRBP2 SMARCD3 PCDHGB6 COLQ IL11 LAPTM4B RAB38 BLVRA AKT3 BMERB1 CYTL1 CDH24 PTPRG GUCD1 FLNB DNALI1 CD3D EPHX2 TMEM74B C1orf54 MARCKSL1 TMEM98 MBOAT2 MAGED4 MXRA8 SERPINB9 SYNPO APOE TSPAN9 KLK13 COL6A1 GNB4 TFPI2 BCAM MRAP2 IKZF4 NPTX1 IFI6 MPL ZFTA LPIN3 AIF1L ZNF286A FGD5 OLAH KREMEN1 AKAP6 GFRA3 KEL RALA SEMA6C BEX3 RAMP2 IFIT3 RRAS GBP2 CREB3L1 AS3MT SLC41A1 TJP2 ARC TCEA3 JAM3 FABP3 DBN1 HIF3A MECOM LIFR UNC13B KCTD14 PLIN5 HAP1 APBB1 TUSC3 TMIGD2 HOMER3 ICAM2 ARHGEF12 PDE4DIP UCHL1 AEBP1 GRTP1 GRIK5 NLGN2 SCG5 SMARCA1 TSPAN6 TDRP HIP1R RELB WFDC1 ASAP3 ULBP2 CMYA5 COL6A2 MFAP2 NR4A1 CYP1A1 GLDC ATXN7L2 F2R FSTL1 TXNIP L1TD1 DNAJB5 FLT1 THRSP CA4 ENPP4 C1orf115 CAPN12 TEAD2 ERG RBFOX2 LRG1 LAMB2 PCSK6 CD109 PTPRU RCAN3 LURAP1 COX6B2 KANK2 GPR153 GZMM PLVAP MTPN TNNT1 TUFT1 DOK4 IFIT2 SMIM10L2A KLK6 PROS1 CACNA1H JUN ITGA5 GJA5 F2RL1 ATP6V0A4 APOD PRAME CD79B ENAH ASPG NPDC1 ID1 SPINT1

Column: mmc4.xlsx-RUNX1c_negative-Unnamed_11
Genes (506): NDFIP2 TNFSF10 SETBP1 APOBR LILRB3 CATSPER1 CNRIP1 DUSP10 TSPAN32 ADGRG5 OLIG1 TIFAB CD180 POU2F2 KLF13 SLC45A4 CCDC170 MUC1 LAMP5 CAMK1 ADAM8 IL18RAP THBS1 OGG1 GFI1B PRAM1 CD300E SH3BP2 TRIM36 PROK2 CD80 CTSG TFEC HGF NOD2 TMPRSS13 ELF4 TLR10 C5AR1 CD48 NFE2 LRRC25 NLRC4 SLC24A3 ASGR2 BIN2 SH3BP1 CD1B SLC1A4 NLRC3 MICAL1 IGFLR1 PADI2 FST TPSAB1 HBA2 S100A9 PIK3R5 ADAMTS3 IRF8 S100A12 RASSF5 ATP1B1 TNFSF13B IL1R2 TUBB1 IL17RB HPR PRG2 GPR68 TDRD9 FAM178B IL1RN GPR183 PSAT1 RHOB ENPP3 GFRA2 DAPP1 CPT1A SORBS3 HLA-DMA CCR6 SIGLEC10 RELT BHLHE40 SIRPB2 CTSW SECTM1 CENPW TNFAIP2 KL OGFRL1 CMTM5 SULF2 GYPE TIPE2 CD200R1 CCND3 MPEG1 APCDD1 PIM2 PTGDR2 APOC2 SASH3 NDRG2 EEIG2 CLEC4A LAT2 PLP2 CD300LF GAS6 STAB1 IL10RA KCNH2 CHI3L1 MTUS1 TYROBP SYTL1 SLC27A2 GAB3 HBE1 SH2D3C MILR1 CEACAM4 NME8 CD300A WT1 CLU GALNT3 ANXA5 CCNI2 SIGLEC6 FES GGT5 BNIP3 FHL2 SLC4A8 RNASE6 PRKCD RNF125 ADCY7 ARHGAP6 TCN1 OXER1 PLEKHG5 TSPAN33 BPI LYZ PTPRJ HRH1 DCANP1 CD1E HS6ST1 PARVG IL13 MEIKIN GPAT3 CYBB CIITA C1QA SFXN3 LFNG SLCO3A1 SLC25A45 CCR7 LGALS12 SLC16A10 PTPRO RPS6KA1 TUBA4A MGAT3 ADAMDEC1 ITGA4 S100B RAP1GAP2 GPR171 UNC93B1 CLC TRAF1 LAPTM5 GRAP2 SLC7A5 GASK1B CD163L1 HP CLNK SORL1 CEBPA LAT IGFBP7 FGL1 CD300C STING1 F13A1 ACP5 HPGD HK3 MYO1G GYPB IL4 CES1 LSP1 ST8SIA6 ASNS ALDH3B1 HMOX1 S100A6 IGFBP5 ADAMTS10 MS4A7 CLEC7A NKG7 ITGB2 PLAT IL9R NCF1 KCNE5 FUCA1 FCER1A TNFRSF25 BMP6 RTN1 CNN2 CD14 PADI4 LTC4S KYNU PAQR5 TICAM2 CD82 MAP3K8 RASSF4 ADGRE2 SDC2 MS4A3 HLA-DRA CCR5 UGT1A6 HBG2 MARCHF1 GLIPR1 AGR2 ALOX5AP KRT79 PRDM1 DTNA NLRP3 HPGDS NRG1 PLAC8 PLEKHG3 SLC11A1 C11orf21 CLEC10A C9orf72 GCSAML LRRK2 HLA-DRB5 RAB31 SELPLG MZB1 GATM CCR2 ZFP36L2 CMKLR1 DHRS9 SYTL3 HLA-DRB1 KCNE3 FUT7 STK17B PDGFB MMP9 GATA2 C1QB SEMA4A CYP11A1 SUSD3 GSE1 CCL24 CD274 B3GNT5 ANPEP CACNA2D4 PARM1 PLCB2 MS4A2 IL33R RNASE3 JDP2 PLEK PTGER3 RNASE2 PTAFR FGR ADCYAP1 CD244 RETN LIF MPZL3 RXRA CRLF2 NFIL3 TSPOAP1 WNT5B ENPP2 PPM1M CCL13 MBP CLCN5 AIF1 HBG1 S100A8 FGD2 MCEMP1 HLA-DPB1 CD207 RAB37 CPA3 RGS2 LACC1 ADAMTS14 OSM TASL JAG1 LPXN NFATC2 IRF4 TXNDC5 GPR65 CSF2RA A2M TESC DNMT3B PSTPIP1 TSC22D3 EGLN3 ZNF366 TNP1 PF4 CD1A GLRX HDAC5 IGSF6 MMP12 HTRA3 GK ITGAL IL21R HCK CHDH DOK2 VENTX SNAP25 PLA2G7 ALOX15 GNGT2 CLEC4F MYCL FPR2 CBFA2T3 GLIPR2 MS4A14 C1QC NRP1 LGMN MNDA COMMD7 BLNK CD1C GPR35 ARL4C CST7 AOAH ITGAM GCNT1 TLR8 CD300LB INSIG1 JAML RAB32 F2RL3 EFHD2 BANK1 CENPF PKIB FCER1G GNA15 ABI3 PIK3R6 TMEM236 VDR CTTNBP2 EPB41L3 LY86 PLAUR APBB3 PRTN3 HRH2 RGL1 CST3 C1orf162 IL18R1 SIGLEC9 TNFSF18 ITGB3 BTLA TNFRSF1B RASD1 SLC40A1 PLB1 SNX20 SLCO2B1 MRC1 ACP3 IL7R KIT LST1 MPO SOX2 HMGB3 P2RY6 GPR82 MAF CYTH4 P2RY14 TMEM144 SIGLEC1 HBD SPINK2 P3H2 CCNA1 JCHAIN INPP5F PPBP HDC FPR1 RWDD2A ITGA2B IL1R1 IGLL1 KRT1 TREML2 FHDC1 KCNMA1 TGFBI ID2 SPNS3 SCN4B SRGN CYP1B1 JAZF1 VCAN AHSP SLC7A8 VOPP1 CD74 PTPN22 CLEC2D MYL4 DDIT4L MICAL2 PILRA PTPRE HCST PRF1 IRF5 MS4A6A SLA SLC38A1 FGL2 HVCN1 HLA-DPA1 PRMT2IP OLFML2B CALB2 CR1 TNFRSF18 RMND5B RAC2 NCF2 CLDN4 MEFV DMTN FCN1 ATP2B4 LTBP1 CCR1 ITGB7 RUNX3 SERPINB10 CSF1R GOLGA8H GPR132 FAM170A IL10 GPR34 SLC37A2 CAPG HLA-DMB SLC43A3 MAGEF1 MYOM1 SOCS1 HBA1
